Paper: PMC12304548
Source: Rummagene, which extracts columns of genes from supplementary tables. Genes are given as human symbols even where the study used another organism, and not in the table's order.

Column: Supplementaryfile1.docx-2-Sample_A; Supplementaryfile1.docx-3-Sample_A
Genes (27): CD14 CD3E S100B CD19 LAG3 S100A7 KRT15 FCGR3A CDH1 S100A12 CD38 PDCD1 KRT7 CD163 MS4A1 CD274 PDPN FOXP3 MKI67 CD8A CD3D CD4 CD68 CD8B GZMB CD34 ITGAM
